Gene lists read by software from the paper's tables and supplementary files (Rummagene). Names were converted to human gene symbols, whatever the organism studied; row order is not kept.

Genes (1194): AAK1 AAMP ABHD12 ABHD17A ABL2 ABRACL ACAA1 ACAP1 ACP5 ACTA2 ACTG1 ACTN1 ACTN4 ADA2 ADAP2 ADGRE5 AGR2 AIP AKAP13 AKIRIN1 AKNA AKR1B1 AKTIP ALDH2 ALDOA ALKBH7 ALOX5AP AMD1 ANAPC16 ANKH ANKRD10 ANKRD12 ANKRD13D ANKRD36B ANKRD37 ANKRD44 ANP32A ANTXR2 ANXA1 ANXA11 AP1B1 AP1S2 AP2S1 APOBEC3C APOBEC3G APOC1 APOE APRT ARCN1 AREG ARF4 ARG2 ARGLU1 ARHGAP18 ARHGDIB ARHGEF1 ARID4B ARID5A ARID5B ARL4A ARL4C ARLN ARMCX3 ARPC5 ARRDC3 ASAH1 ASH1L ATF3 ATG3 ATP1B3 ATP5F1A ATP5F1B ATP5F1C ATP5F1D ATP5F1E ATP5IF1 ATP5MC2 ATP5MC3 ATP5ME ATP5MF ATP5MG ATP5MJ ATP5MK ATP5PB ATP5PD ATP5PF ATP5PO ATP6V0D1 ATP6V1D ATP6V1F ATP8A1 ATXN7L3B AZI2 B2M B4GALT5 BAG1 BAG3 BATF BBC3 BCAS2 BCL10 BCL11B BCL2A1 BCL2L1 BCL7B BCL7C BDP1 BHLHE41 BICDL1 BIN2 BIRC3 BOD1L1 BSDC1 BTF3 BTG1 BTG3 BTN3A1 BUB3 BUD31 C11orf96 C19orf33 C19orf53 C1QA C1QB C1QC C1orf162 C1orf56 C2 C2orf69 C3 C3AR1 C5AR1 C5AR2 CACYBP CALD1 CALHM6 CALM1 CALM3 CALR CAMK2N1 CAPNS1 CAPZA1 CARD16 CCDC167 CCDC88A CCL13 CCL2 CCL20 CCL3 CCL3L1 CCL4 CCL4L2 CCL5 CCN2 CCND2 CCND3 CCNI CCNT2 CCR6 CCT2 CCT3 CCT4 CD14 CD163 CD2 CD247 CD27 CD28 CD3D CD3E CD3G CD4 CD44 CD46 CD48 CD52 CD55 CD68 CD69 CD7 CD74 CD83 CD86 CD9 CD93 CD96 CD99 CDC40 CDC42SE1 CDC42SE2 CDK12 CDK2AP1 CDK2AP2 CDKN1B CEACAM5 CEACAM6 CEBPA CEBPD CELF2 CEMIP2 CENPC CERT1 CFD CFLAR CH25H CHD1 CHMP1B CHMP2B CHST12 CIAO2B CITED2 CKS2 CLDN4 CLEC2B CLEC2D CLTB CLTC CMC2 CMPK1 CNBP CNDP2 CNIH4 CNOT6L COL1A1 COL1A2 COL3A1 COL4A1 COL6A2 COLEC12 COMMD6 COPB1 COPS6 CORO1A COX14 COXFA4L3 CPM CPVL CREM CRIP1 CRIPT CRTC3 CS CSF1R CSF2RA CSF2RB CSF3R CST7 CSTB CTDSP2 CTLA4 CTNNA1 CTSB CTSD CTSH CTSL CTSS CTSW CUL3 CUTA CWF19L2 CXCL1 CXCL2 CXCL3 CXCL8 CXCR4 CXCR6 CYB5R3 CYBB CYCS CYFIP2 CYP27A1 CYRIA CYRIB CYSTM1 CYTIP DAB2 DAP3 DARS1 DAZAP2 DBI DCN DCTN2 DDIT3 DDIT4 DDT DDX21 DDX24 DDX27 DDX3X DDX60L DEK DNAJA1 DNAJA2 DNAJA4 DNAJB1 DNAJB4 DNAJC1 DNAJC2 DNAJC21 DNAJC5 DNASE2 DNPH1 DNTTIP2 DOCK10 DOK2 DPY30 DSE DSTN DUSP1 DUSP10 DUSP2 DUSP4 DUSP5 DYNLRB1 DYNLT1 EEF1D EEIG1 EFHD2 EGR1 EIF1 EIF1AX EIF2S3 EIF3A EIF3B EIF3K EIF4A1 EIF4A2 EIF4A3 EIF5 EIF5A EIF5B EIF6 ELF1 ELF2 ELF3 ELL2 EMB EMC4 EML2 EML4 ENG ENPP2 EPB41L2 EPB41L3 EPC1 EPRS1 EREG ERRFI1 ETF1 ETS1 ETV3 EVI2B EVL EXOSC6 EZR F13A1 FABP5 FAM107B FAM133B FAM174C FAM177A1 FAM89B FAU FBL FBP1 FBXO33 FCER1G FCGBP FCGR1A FCGR2A FCGR2B FCGR3A FCGRT FCHO2 FGD4 FGL2 FGR FKBP11 FKBP2 FKBP3 FKBP5 FLOT1 FMN1 FN1 FNBP1 FNBP4 FNIP2 FOSB FOSL2 FOXP1 FPR1 FTL FUS FYB1 FYN G0S2 G3BP2 GAA GABARAPL1 GABPB1 GADD45A GADD45B GADD45G GADD45GIP1 GAPDH GATA3 GBP5 GCA GCC2 GCHFR GCN1 GFUS GIMAP4 GIMAP7 GK GLA GLCCI1 GLRX3 GLUD1 GM2A GMFG GMPS GNAI2 GNAQ GNAS GNB5 GOLGB1 GON4L GPBP1 GPBP1L1 GPNMB GPR171 GPR183 GPR34 GPR65 GPSM3 GPX1 GPX3 GRINA GRK6 GRN GRPEL1 GSN GSPT1 GSTK1 GTF2B GZF1 GZMA GZMH GZMK GZMM H1-0 H1-10 H2AJ H2AZ1 H2AZ2 H3-3A H3-3B H4C3 HAVCR2 HBEGF HDAC4 HEBP2 HECA HERPUD1 HES1 HES4 HEXB HIGD1A HIGD2A HINT1 HLA-A HLA-C HLA-DMA HLA-DMB HLA-DOA HLA-DPA1 HLA-DPB1 HLA-DQA1 HLA-DQA2 HLA-DQB1 HLA-DRA HLA-DRB1 HLA-F HMGB1 HMGN1 HMGN2 HMOX1 HNRNPA1 HNRNPA2B1 HNRNPDL HNRNPF HNRNPH1 HNRNPLL HNRNPUL1 HSP90AA1 HSP90AB1 HSPA1A HSPA1B HSPA4 HSPA8 HSPA9 HSPB1 HSPD1 HSPE1 HSPH1 HUWE1 ICAM3 ICOS ID2 ID3 IDH3A IDI1 IER2 IER3IP1 IER5 IFI27 IFITM2 IFITM3 IGFBP4 IGFBP7 IK IKZF3 IL10 IL10RB IL12RB1 IL18 IL1A IL1B IL1RAP IL1RN IL27RA IL2RB IL2RG IL32 IL4I1 IL7R ILF2 ILF3 ILK IMP3 INSIG1 IRAK1 IRF1 IRF4 IRF8 IRS2 ISCA1 ISCU ISG15 ISG20 ISG20L2 ITGAE ITGAX ITGB1 ITM2A ITM2C ITPR2 ITPRIPL2 IVNS1ABP JAK1 JMY JPT1 JUN JUND KANSL1 KATNBL1 KCTD12 KDELR2 KDM2A KDM6B KIF20B KIF5B KLF13 KLF16 KLF4 KLF6 KLRB1 KMT2E KPNA2 KRAS KRT18 KRT19 KRT8 LAIR1 LAT LBH LCK LCP1 LDHB LEO1 LEPROTL1 LFNG LGALS3 LGALS8 LGMN LILRB3 LIMD2 LIMS1 LITAF LMNA LMO7 LPP LRBA LRP1 LRPAP1 LRRC59 LRRC8C LSM1 LST1 LTB LTC4S LUM LUZP1 LYST LYZ MACF1 MACROH2A1 MAD1L1 MAF MAF1 MAFB MAGED2 MAGEH1 MAGOH MAP2K3 MAPKAPK2 MARCHF1 MARCHF2 MARCKS MARCKSL1 MAT2A MBNL1 MBOAT7 MCUB MDH2 MED19 MERTK METRNL MFAP1 MFSD1 MGP MICOS10 MICOS13 MIDN MIMS1 MMP14 MMP19 MNDA MOB3A MPDU1 MPEG1 MRC1 MRFAP1 MRPL12 MRPL14 MRPL18 MRPL32 MRPL57 MS4A4A MS4A6A MS4A7 MT-ATP6 MT-CO1 MT-CO3 MT-CYB MT-ND4 MT-ND6 MT1E MT1X MT2A MTG2 MTRFR MVP MXD1 MXD4 MYADM MYL6 MYL9 MYO1G MZT2A MZT2B NAMPT NAPA NARF NCF1 NCK2 NCOR1 NCOR2 NDRG1 NDUFA12 NDUFAF8 NDUFB9 NDUFS5 NENF NFE2L2 NFKB1 NHERF1 NHP2 NIBAN1 NIPBL NKG7 NKTR NLRP3 NOL7 NOLC1 NOP10 NOP58 NR3C1 NR4A1 NR4A2 NR4A3 NRP2 NSMCE3 NT5C3A NTMT1 NUCLEOLIN NUP98 NUPR1 ODC1 ODF2L OGFRL1 OLFML2B OLR1 ORAI1 OSCAR OSER1 OSM OST4 OTUD1 P2RY10 P2RY13 P4HA1 PABPC4 PAF1 PAFAH1B1 PARP1 PARP8 PAXX PBXIP1 PCBP1 PCBP2 PCNX4 PCSK7 PDCD1 PDCD4 PDCL3 PDE3B PDE4D PDE7A PDGFB PDHA1 PDIA4 PDLIM2 PEF1 PELI1 PEX16 PFN1 PHACTR1 PHB2 PHF21A PHIP PHPT1 PIK3R1 PIM2 PIP4K2A PIP4P1 PITPNC1 PLA2G7 PLAAT4 PLAUR PLD3 PLEC PLEKHA3 PLEKHO2 PLIN2 PLP2 PLSCR1 PLXDC2 PLXNB2 PMAIP1 PMF1 PNISR PNP PNPLA2 POLE3 POLR1F POLR2J3 POLR2K POP7 PPDPF PPIF PPIG PPP1CA PPP1R12A PPP1R2 PPP2CA PPP2R2A PPP2R5C PRCP PRDM2 PRF1 PRKCH PRMT9 PRP4K PRPF38A PRPF4 PRPF8 PSAP PSIP1 PSMA4 PSMB2 PSMB6 PSMB8 PSMB9 PSMC6 PSME1 PTGER4 PTGES3 PTMA PTP4A1 PTP4A2 PTPN22 PTPN7 PTPRC PTPRE PTRHD1 PTTG1 PURA PURB PYHIN1 QSOX1 RAB11B RAB11FIP1 RAB13 RAB20 RAB27A RAB2A RAB31 RAB32 RAB7A RABGAP1L RAC2 RAD21 RAF1 RALA RALGAPA1 RANBP2 RAP1A RAP1B RASAL3 RASGEF1B RASGRP1 RBBP4 RBBP6 RBCK1 RBM12 RBM18 RBM25 RBM26 RBM38 RBM39 RBPJ RCAN3 REL REV3L RGCC RGS1 RGS10 RGS14 RGS2 RHBDD2 RHOF RHOH RHOU RILPL2 RIOK1 RIPK2 RMP64 RNASE1 RNASE6 RNASET2 RND3 RNF125 RNF130 RNF139 RNF144B RNF149 RNF19A RNF19B RNF213 RORA RPL10 RPL10A RPL13 RPL14 RPL17 RPL18 RPL18A RPL21 RPL22L1 RPL23A RPL24 RPL26 RPL27A RPL28 RPL29 RPL3 RPL30 RPL31 RPL32 RPL35A RPL36 RPL36A RPL36AL RPL37A RPL39 RPL41 RPL6 RPL7A RPLP0 RPLP1 RPS12 RPS14 RPS15 RPS15A RPS18 RPS19 RPS2 RPS21 RPS25 RPS27 RPS27A RPS29 RPS3 RPS3A RPS4X RPS5 RPS6 RPS7 RPS8 RPSA RRAGC RSBN1 RSBN1L RSF1 RSL1D1 RSL24D1 RSRC2 RSU1 RTF2 RTRAF RUNX1 RUNX3 S100A13 S100A6 S100A9 S100B SAMD4B SAP30 SARAF SAT2 SCAND1 SCPEP1 SDC3 SDR39U1 SDS SEC11C SEC22B SEC22C SEC31A SEC61G SEC63 SELENOH SELENOK SELENOP SELENOT SEPTIN2 SEPTIN6 SEPTIN7 SERPINE1 SESN1 SF1 SFPQ SGK1 SH2D1A SH3BGRL3 SIAH2 SIGLEC10 SIRT7 SKAP1 SLA SLBP SLC16A10 SLC1A3 SLC25A3 SLC25A32 SLC25A33 SLC25A37 SLC25A5 SLC31A2 SLC35E1 SLC37A2 SLC38A1 SLC3A2 SLC40A1 SLC66A2 SLC71A2 SLIRP SMAP2 SMCHD1 SMG1 SMNDC1 SNAPC1 SNRNP48 SNRPB SNRPB2 SNTB2 SOCS1 SOCS3 SORL1 SOX4 SP110 SPARC SPOCK2 SPSB3 SPTY2D1 SQSTM1 SRA1 SREK1 SRI SRP9 SRSF10 SRSF2 SRSF3 SRSF4 SRSF5 SRSF7 SS18L2 SSR2 SSR4 STAT3 STAT4 STING1 STIP1 STK16 STK17A STK17B STK24 STK4 STX11 STX4 SUB1 SUMO1 SUN2 SUPT4H1 SURF2 SURF4 SYAP1 SYNE2 SYTL3 TAF7 TAGLN TAGLN2 TAMALIN TANK TAX1BP1 TBCB TDG TENT4B TENT5C TERF2IP TFCP2 TFDP2 TFF1 TFF3 TFRC TGFB1 TGIF1 THAP2 THAP5 THBD THBS1 THEMIS TIGIT TIMP1 TLE3 TLE4 TLE5 TLK1 TM4SF1 TM9SF3 TMA7 TMC8 TMCO1 TMED10 TMED2 TMED7 TMEM109 TMEM11 TMEM126A TMEM141 TMEM176A TMEM176B TMEM183A TMEM243 TMEM51 TMEM59 TMIGD3 TMX4 TNF TNFAIP2 TNFAIP3 TNFAIP8 TNFRSF18 TNFRSF1B TNFRSF4 TNFRSF9 TNFSF9 TNIP2 TOB1 TOP1 TOR1AIP2 TOX4 TPM1 TPM2 TPP1 TPR TRA2A TRA2B TRABD TREM2 TRIM38 TRIR TSC22D3 TSN TSPYL2 TSTD1 TTC3 TTC39C TUBA1B TUBA4A TUFM TXN TXNIP TYMP UBE2B UBE2D2 UBE2H UBE2N UBE2S UBR2 UFD1 UFM1 UPP1 UQCR10 USP15 USP16 USP36 VASP VCAN VIM VPS37B VPS4B VSIG4 VSIR WDR83OS XPO6 XRCC5 XRCC6 YBX3 YPEL3 YPEL5 YWHAB YWHAH YWHAQ YY1 ZAP70 ZBTB1 ZBTB11 ZBTB16 ZBTB7A ZC3H15 ZC3H7A ZC3HAV1 ZDHHC17 ZEB2 ZFAND2A ZFAND5 ZFP36L2 ZFYVE28 ZNF292 ZNF331 ZNF830
Column: 12943_2022_1596_MOESM21_ESM.csv--Unnamed_0
Caption: Additional file 21: Table S13. DEGs of myeloid cell clusters

Genes (1192): AAK1 AAMP ABHD12 ABHD17A ABL2 ABRACL ACAA1 ACAP1 ACP5 ACTA2 ACTG1 ACTN1 ACTN4 ADA2 ADAP2 ADGRE5 AGR2 AIP AKAP13 AKIRIN1 AKNA AKR1B1 AKTIP ALDH2 ALDOA ALKBH7 ALOX5AP AMD1 ANAPC16 ANKH ANKRD10 ANKRD12 ANKRD13D ANKRD36B ANKRD37 ANKRD44 ANP32A ANTXR2 ANXA1 AP1B1 AP1S2 AP2S1 APOBEC3C APOBEC3G APOC1 APOE APRT ARCN1 AREG ARF4 ARG2 ARGLU1 ARHGAP18 ARHGDIB ARHGEF1 ARID4B ARID5A ARID5B ARL4A ARL4C ARLN ARMCX3 ARPC5 ARRDC3 ASAH1 ASH1L ATF3 ATG3 ATP1B3 ATP5F1A ATP5F1B ATP5F1C ATP5F1D ATP5F1E ATP5IF1 ATP5MC2 ATP5MC3 ATP5ME ATP5MF ATP5MG ATP5MJ ATP5MK ATP5PB ATP5PD ATP5PF ATP5PO ATP6V0D1 ATP6V1D ATP6V1F ATP8A1 ATXN7L3B AZI2 B2M B4GALT5 BAG1 BAG3 BATF BBC3 BCAS2 BCL10 BCL11B BCL2A1 BCL2L1 BCL7B BCL7C BDP1 BHLHE41 BICDL1 BIN2 BIRC3 BOD1L1 BSDC1 BTF3 BTG1 BTG3 BTN3A1 BUB3 BUD31 C11orf96 C19orf33 C19orf53 C1QA C1QB C1QC C1orf162 C1orf56 C2 C2orf69 C3 C3AR1 C5AR1 C5AR2 CACYBP CALD1 CALHM6 CALM1 CALM3 CALR CAMK2N1 CAPNS1 CAPZA1 CARD16 CCDC167 CCDC88A CCL13 CCL2 CCL20 CCL3 CCL3L1 CCL4 CCL4L2 CCL5 CCN2 CCND2 CCND3 CCNI CCNT2 CCR6 CCT2 CCT3 CCT4 CD14 CD163 CD2 CD247 CD27 CD28 CD3D CD3E CD3G CD4 CD44 CD46 CD48 CD52 CD55 CD68 CD69 CD7 CD74 CD83 CD86 CD9 CD93 CD96 CD99 CDC40 CDC42SE1 CDC42SE2 CDK12 CDK2AP1 CDK2AP2 CDKN1B CEACAM5 CEACAM6 CEBPA CEBPD CELF2 CEMIP2 CENPC CERT1 CFD CFLAR CH25H CHD1 CHMP1B CHMP2B CHST12 CIAO2B CITED2 CKS2 CLDN4 CLEC2B CLEC2D CLTB CLTC CMC2 CMPK1 CNBP CNDP2 CNIH4 CNOT6L COL1A1 COL1A2 COL3A1 COL4A1 COL6A2 COLEC12 COMMD6 COPB1 COPS6 CORO1A COX14 COXFA4L3 CPM CPVL CREM CRIP1 CRIPT CRTC3 CS CSF1R CSF2RA CSF2RB CSF3R CST7 CSTB CTDSP2 CTLA4 CTNNA1 CTSB CTSD CTSH CTSL CTSS CTSW CUL3 CUTA CWF19L2 CXCL1 CXCL2 CXCL3 CXCL8 CXCR4 CXCR6 CYB5R3 CYBB CYCS CYFIP2 CYP27A1 CYRIA CYRIB CYSTM1 CYTIP DAB2 DAP3 DARS1 DAZAP2 DBI DCN DCTN2 DDIT3 DDIT4 DDT DDX21 DDX24 DDX27 DDX3X DDX60L DEK DNAJA1 DNAJA2 DNAJA4 DNAJB1 DNAJB4 DNAJC1 DNAJC2 DNAJC21 DNAJC5 DNASE2 DNPH1 DNTTIP2 DOCK10 DOK2 DPY30 DSE DSTN DUSP1 DUSP10 DUSP2 DUSP4 DUSP5 DYNLRB1 DYNLT1 EEF1D EEIG1 EFHD2 EGR1 EIF1 EIF1AX EIF2S3 EIF3A EIF3B EIF3K EIF4A1 EIF4A2 EIF4A3 EIF5 EIF5A EIF5B EIF6 ELF1 ELF2 ELF3 ELL2 EMB EMC4 EML2 EML4 ENG ENPP2 EPB41L2 EPB41L3 EPC1 EPRS1 EREG ERRFI1 ETF1 ETS1 ETV3 EVI2B EVL EXOSC6 EZR F13A1 FABP5 FAM107B FAM133B FAM174C FAM177A1 FAM89B FAU FBL FBP1 FBXO33 FCER1G FCGBP FCGR1A FCGR2A FCGR2B FCGR3A FCGRT FCHO2 FGD4 FGL2 FGR FKBP11 FKBP2 FKBP3 FKBP5 FLOT1 FMN1 FN1 FNBP1 FNBP4 FNIP2 FOSB FOSL2 FOXP1 FPR1 FTL FUS FYB1 FYN G0S2 G3BP2 GAA GABARAPL1 GABPB1 GADD45A GADD45B GADD45G GADD45GIP1 GAPDH GATA3 GBP5 GCA GCC2 GCHFR GCN1 GFUS GIMAP4 GIMAP7 GK GLA GLCCI1 GLRX3 GLUD1 GM2A GMFG GMPS GNAI2 GNAQ GNAS GNB5 GOLGB1 GON4L GPBP1 GPBP1L1 GPNMB GPR171 GPR183 GPR34 GPR65 GPSM3 GPX1 GPX3 GRINA GRK6 GRN GRPEL1 GSN GSPT1 GSTK1 GTF2B GZF1 GZMA GZMH GZMK GZMM H1-0 H1-10 H2AJ H2AZ1 H2AZ2 H3-3A H3-3B H4C3 HAVCR2 HBEGF HDAC4 HEBP2 HECA HERPUD1 HES1 HES4 HEXB HIGD1A HIGD2A HINT1 HLA-A HLA-C HLA-DMA HLA-DMB HLA-DOA HLA-DPA1 HLA-DPB1 HLA-DQA1 HLA-DQA2 HLA-DQB1 HLA-DRA HLA-DRB1 HLA-F HMGB1 HMGN1 HMGN2 HMOX1 HNRNPA1 HNRNPA2B1 HNRNPDL HNRNPF HNRNPH1 HNRNPLL HNRNPUL1 HSP90AA1 HSP90AB1 HSPA1A HSPA1B HSPA4 HSPA8 HSPA9 HSPB1 HSPD1 HSPE1 HSPH1 HUWE1 ICAM3 ICOS ID2 ID3 IDH3A IDI1 IER2 IER3IP1 IER5 IFI27 IFITM2 IFITM3 IGFBP4 IGFBP7 IK IKZF3 IL10 IL10RB IL12RB1 IL18 IL1A IL1B IL1RAP IL1RN IL27RA IL2RB IL2RG IL32 IL4I1 IL7R ILF2 ILF3 ILK IMP3 INSIG1 IRAK1 IRF1 IRF4 IRF8 IRS2 ISCA1 ISCU ISG15 ISG20 ISG20L2 ITGAE ITGAX ITGB1 ITM2A ITM2C ITPR2 ITPRIPL2 IVNS1ABP JAK1 JMY JPT1 JUN JUND KANSL1 KATNBL1 KCTD12 KDELR2 KDM2A KDM6B KIF20B KIF5B KLF13 KLF16 KLF4 KLF6 KLRB1 KMT2E KPNA2 KRAS KRT18 KRT19 KRT8 LAIR1 LAT LBH LCK LCP1 LDHB LEO1 LEPROTL1 LFNG LGALS3 LGALS8 LGMN LILRB3 LIMD2 LIMS1 LITAF LMNA LMO7 LPP LRBA LRP1 LRPAP1 LRRC59 LRRC8C LSM1 LST1 LTB LTC4S LUM LUZP1 LYST LYZ MACF1 MACROH2A1 MAD1L1 MAF MAFB MAGED2 MAGEH1 MAGOH MAP2K3 MAPKAPK2 MARCHF1 MARCHF2 MARCKS MARCKSL1 MAT2A MBNL1 MBOAT7 MCUB MDH2 MED19 MERTK METRNL MFAP1 MFSD1 MGP MICOS10 MICOS13 MIDN MIMS1 MMP14 MMP19 MNDA MOB3A MPDU1 MPEG1 MRC1 MRFAP1 MRPL12 MRPL14 MRPL18 MRPL32 MRPL57 MS4A4A MS4A6A MS4A7 MT-ATP6 MT-CO1 MT-CO3 MT-CYB MT-ND4 MT-ND6 MT1E MT1X MT2A MTG2 MTRFR MVP MXD1 MXD4 MYADM MYL6 MYL9 MYO1G MZT2A MZT2B NAMPT NAPA NARF NCF1 NCK2 NCOR1 NCOR2 NDRG1 NDUFA12 NDUFAF8 NDUFB9 NDUFS5 NENF NFE2L2 NFKB1 NHERF1 NHP2 NIBAN1 NIPBL NKG7 NKTR NLRP3 NOL7 NOLC1 NOP10 NOP58 NR3C1 NR4A1 NR4A2 NR4A3 NRP2 NSMCE3 NT5C3A NTMT1 NUCLEOLIN NUP98 NUPR1 ODC1 ODF2L OGFRL1 OLFML2B OLR1 ORAI1 OSCAR OSER1 OSM OST4 OTUD1 P2RY10 P2RY13 P4HA1 PABPC4 PAF1 PAFAH1B1 PARP1 PARP8 PAXX PBXIP1 PCBP1 PCBP2 PCNX4 PCSK7 PDCD1 PDCD4 PDCL3 PDE3B PDE4D PDE7A PDGFB PDHA1 PDIA4 PDLIM2 PEF1 PELI1 PEX16 PFN1 PHACTR1 PHB2 PHF21A PHIP PHPT1 PIK3R1 PIM2 PIP4K2A PIP4P1 PITPNC1 PLA2G7 PLAAT4 PLAUR PLD3 PLEC PLEKHA3 PLEKHO2 PLIN2 PLP2 PLSCR1 PLXDC2 PLXNB2 PMAIP1 PMF1 PNISR PNP PNPLA2 POLE3 POLR1F POLR2J3 POLR2K POP7 PPDPF PPIF PPIG PPP1CA PPP1R12A PPP1R2 PPP2CA PPP2R2A PPP2R5C PRCP PRDM2 PRF1 PRKCH PRMT9 PRP4K PRPF38A PRPF4 PRPF8 PSAP PSIP1 PSMA4 PSMB2 PSMB6 PSMB8 PSMB9 PSMC6 PSME1 PTGER4 PTGES3 PTMA PTP4A1 PTP4A2 PTPN22 PTPN7 PTPRC PTPRE PTRHD1 PTTG1 PURA PURB PYHIN1 QSOX1 RAB11B RAB11FIP1 RAB13 RAB20 RAB27A RAB2A RAB31 RAB32 RAB7A RABGAP1L RAC2 RAD21 RAF1 RALA RALGAPA1 RANBP2 RAP1A RAP1B RASAL3 RASGEF1B RASGRP1 RBBP4 RBBP6 RBCK1 RBM12 RBM18 RBM25 RBM26 RBM38 RBM39 RBPJ RCAN3 REL REV3L RGCC RGS1 RGS10 RGS14 RGS2 RHBDD2 RHOF RHOH RHOU RILPL2 RIOK1 RIPK2 RMP64 RNASE1 RNASE6 RNASET2 RND3 RNF125 RNF130 RNF139 RNF144B RNF149 RNF19A RNF19B RNF213 RORA RPL10 RPL10A RPL13 RPL14 RPL17 RPL18 RPL18A RPL21 RPL22L1 RPL23A RPL24 RPL26 RPL27A RPL28 RPL29 RPL3 RPL30 RPL31 RPL32 RPL35A RPL36 RPL36A RPL36AL RPL37A RPL39 RPL41 RPL6 RPL7A RPLP0 RPLP1 RPS12 RPS14 RPS15 RPS15A RPS18 RPS19 RPS2 RPS21 RPS25 RPS27 RPS27A RPS29 RPS3 RPS3A RPS4X RPS5 RPS6 RPS7 RPS8 RPSA RRAGC RSBN1 RSBN1L RSF1 RSL1D1 RSL24D1 RSRC2 RSU1 RTF2 RTRAF RUNX1 RUNX3 S100A13 S100A6 S100A9 S100B SAMD4B SAP30 SARAF SAT2 SCAND1 SCPEP1 SDC3 SDR39U1 SDS SEC11C SEC22B SEC22C SEC31A SEC61G SEC63 SELENOH SELENOK SELENOP SELENOT SEPTIN2 SEPTIN6 SEPTIN7 SERPINE1 SESN1 SF1 SFPQ SGK1 SH2D1A SH3BGRL3 SIAH2 SIGLEC10 SIRT7 SKAP1 SLA SLBP SLC16A10 SLC1A3 SLC25A3 SLC25A32 SLC25A33 SLC25A37 SLC25A5 SLC31A2 SLC35E1 SLC37A2 SLC38A1 SLC3A2 SLC40A1 SLC66A2 SLC71A2 SLIRP SMAP2 SMCHD1 SMG1 SMNDC1 SNAPC1 SNRNP48 SNRPB SNRPB2 SNTB2 SOCS1 SOCS3 SORL1 SOX4 SP110 SPARC SPOCK2 SPSB3 SPTY2D1 SQSTM1 SRA1 SREK1 SRI SRP9 SRSF10 SRSF2 SRSF3 SRSF4 SRSF5 SRSF7 SS18L2 SSR2 SSR4 STAT3 STAT4 STING1 STIP1 STK16 STK17A STK17B STK24 STK4 STX11 STX4 SUB1 SUMO1 SUN2 SUPT4H1 SURF2 SURF4 SYAP1 SYNE2 SYTL3 TAF7 TAGLN TAGLN2 TAMALIN TANK TAX1BP1 TBCB TDG TENT4B TENT5C TERF2IP TFCP2 TFDP2 TFF1 TFF3 TFRC TGFB1 TGIF1 THAP2 THAP5 THBD THBS1 THEMIS TIGIT TIMP1 TLE3 TLE4 TLE5 TLK1 TM4SF1 TM9SF3 TMA7 TMC8 TMCO1 TMED10 TMED2 TMED7 TMEM109 TMEM11 TMEM126A TMEM141 TMEM176A TMEM176B TMEM183A TMEM243 TMEM51 TMEM59 TMIGD3 TMX4 TNF TNFAIP2 TNFAIP3 TNFAIP8 TNFRSF18 TNFRSF1B TNFRSF4 TNFRSF9 TNFSF9 TNIP2 TOB1 TOP1 TOR1AIP2 TOX4 TPM1 TPM2 TPP1 TPR TRA2A TRA2B TRABD TREM2 TRIM38 TRIR TSC22D3 TSN TSPYL2 TSTD1 TTC3 TTC39C TUBA1B TUBA4A TUFM TXN TXNIP TYMP UBE2B UBE2D2 UBE2H UBE2N UBE2S UBR2 UFD1 UFM1 UPP1 UQCR10 USP15 USP16 USP36 VASP VCAN VIM VPS37B VPS4B VSIG4 VSIR WDR83OS XPO6 XRCC5 XRCC6 YBX3 YPEL3 YPEL5 YWHAB YWHAH YWHAQ YY1 ZAP70 ZBTB1 ZBTB11 ZBTB16 ZBTB7A ZC3H15 ZC3H7A ZC3HAV1 ZDHHC17 ZEB2 ZFAND2A ZFAND5 ZFP36L2 ZFYVE28 ZNF292 ZNF331 ZNF830
Column: 12943_2022_1596_MOESM21_ESM.csv--gene
Caption: Additional file 21: Table S13. DEGs of myeloid cell clusters

Genes (1847): A2M AAK1 ABCD4 ABHD11 ABHD17A ABHD17C ABHD3 ABI1 ABL2 ABRACL ACE ACKR3 ACO1 ACOT13 ACSL5 ACTG1 ACTN1 ACTN4 ACVRL1 ADA ADAM10 ADAM15 ADAMTS1 ADAMTS12 ADAMTS4 ADAMTS5 ADAMTS7 ADAMTS9 ADCY4 ADGRF1 ADGRF5 ADGRG1 ADGRL2 ADGRL4 ADH5 ADIRF ADM ADM5 AFAP1L1 AFDN AFF4 AGPAT1 AGPAT2 AGR2 AGRN AHDC1 AHNAK AHNAK2 AK3 AKAP13 AKAP8 AKAP9 AKIRIN1 AKR7A2 AKTIP ALCAM ALDH1A1 ALDH2 ALDH7A1 ALDOA ALKBH7 ALOX5AP ANAPC5 ANGPT2 ANGPTL2 ANKLE2 ANKRD1 ANKRD28 ANKRD36C ANKRD37 ANXA11 ANXA2 ANXA5 ANXA6 ANXA7 AOC3 AP1S2 AP2B1 AP2M1 AP2S1 APCDD1 APEX1 APLNR APLP2 APOL6 APOLD1 APP AQP1 AQP11 AQP12A ARC ARF3 ARF4 ARF6 ARGLU1 ARHGAP18 ARHGAP23 ARHGAP29 ARHGAP4 ARHGAP5 ARHGAP6 ARHGEF1 ARHGEF15 ARHGEF35 ARID5A ARID5B ARIH1 ARL15 ARL2 ARL4A ARL4C ARL5B ARL6IP5 ARPC1A ARPC1B ARPC5L ARRDC3 ASAH1 ASH1L ASRGL1 ATF3 ATF5 ATG101 ATG16L2 ATIC ATOX1 ATP11A ATP1A1 ATP1B1 ATP1B3 ATP2B4 ATP5F1B ATP5F1C ATP5F1E ATP5MC2 ATP5MC3 ATP5ME ATP5MF ATP5MG ATP5MJ ATP5PB ATP5PF ATP6V0B ATP8B1 ATRAID ATRX AURKAIP1 AXL B4GALT1 BAD BAG1 BAG6 BAIAP2L1 BAK1 BAX BAZ1B BAZ2B BBX BCAM BCAP29 BCAP31 BCAR3 BCKDK BCL6B BCLAF1 BDH2 BEX3 BGN BHLHE40 BHLHE41 BIRC6 BLVRB BMPR2 BNIP5 BOD1L1 BRD2 BRK1 BSG BTBD3 BTF3 BTG1 BTG2 BTNL9 C12orf75 C1QA C1QB C1QC C1R C1S C1orf54 C1orf56 C2CD4B C8orf33 CA2 CACYBP CALCRL CALD1 CALM1 CAMK2D CAMK2N1 CAMSAP2 CANX CAPG CAPN2 CAPN7 CAPZA2 CAPZB CARD19 CARD8 CARHSP1 CASP7 CAST CAV1 CAVIN1 CAVIN2 CAVIN3 CCDC124 CCDC186 CCDC25 CCDC50 CCDC85B CCL3 CCL3L3 CCL4 CCL4L2 CCM2L CCN2 CCNL1 CCNT1 CCNT2 CD151 CD163 CD164 CD200 CD24 CD276 CD2AP CD2BP2 CD320 CD34 CD44 CD46 CD47 CD55 CD59 CD63 CD68 CD69 CD74 CD82 CD83 CD9 CD93 CD99 CDA CDC123 CDC37 CDC42 CDC42EP3 CDC42EP4 CDC42EP5 CDC50A CDH1 CDH13 CDH5 CDIPT CDK11A CDK11B CDK2AP1 CDK4 CDK9 CDKN1A CDKN1C CDKN2A CEACAM5 CEACAM6 CEBPB CEBPD CEMIP2 CETP CFAP20 CFH CGN CHCHD10 CHLSN CHMP1B CHMP3 CHST1 CIB1 CIBAR1 CIRBP CITED2 CITED4 CKLF CKS2 CLASP1 CLDN3 CLDN4 CLDN5 CLDN7 CLEC14A CLIC4 CLK1 CLPP CLPTM1L CLSTN1 CLTC CMIP CMTM3 CNIH1 CNKSR3 CNN2 CNN3 CNPY2 COA4 COL12A1 COL15A1 COL18A1 COL1A1 COL1A2 COL3A1 COL4A1 COL4A2 COMMD7 COMT COPS6 COTL1 COX14 COX17 COX19 COX4I1 COX5A COX5B COX6A1 COX6C COX7A1 COX7B COX7C COX8A COXFA4 CPEB2 CPLX1 CPNE1 CPNE8 CPXM2 CRIM1 CRIP2 CRTAP CSDE1 CSGALNACT1 CSNK1A1 CSRNP1 CST3 CSTB CTDNEP1 CTDSPL2 CTHRC1 CTNNB1 CTNNBIP1 CTNNBL1 CTNND1 CTSA CTSB CTSD CTSL CTTNBP2NL CUBN CUEDC2 CUTA CX3CL1 CXCL1 CXCL11 CXCL12 CXCL2 CXCL8 CYB5A CYB5D1 CYB5R3 CYBB CYP1B1 CYP3A5 CYTH1 CYTH2 CYYR1 DAB2 DAD1 DARS1 DBN1 DBNL DCBLD1 DCBLD2 DCHS1 DCN DCTN2 DDAH2 DDIT3 DDIT4 DDOST DDX17 DDX24 DDX27 DDX3X DEK DENND11 DEPP1 DGKD DGKH DHRS7B DIAPH1 DIAPH2 DIPK1B DIPK2B DLC1 DLL1 DLL4 DNAJA1 DNAJA4 DNAJB14 DNAJB4 DNAJB6 DNAJC15 DNAJC7 DNTTIP1 DNTTIP2 DOCK4 DOCK6 DOCK9 DPYD DRAP1 DRC11 DSE DSG2 DSP DST DSTN DUSP1 DUSP11 DUSP2 DUSP23 DUSP5 DUSP6 DYNC1H1 DYNLT1 EAPP ECE1 ECHDC1 ECSCR EDIL3 EDN1 EDNRB EEF1A1 EEF1B2 EEF1D EFCAB14 EFEMP2 EFNA1 EFNB1 EFNB2 EFR3A EGFL7 EGLN3 EGR1 EGR3 EGR4 EHD4 EI24 EID1 EIF3A EIF3E EIF3F EIF3I EIF3K EIF4A1 EIF4A3 EIF4EBP1 EIF4G2 EIF5A EIF6 ELF1 ELF3 ELK3 ELMO1 ELOB EMC1 EMC3 EMCN EMP1 EMP3 ENC1 ENG ENO1 ENPP2 ENTPD1 EOGT EP400 EPAS1 EPCAM EPHB4 EPHX1 EPS8 EPS8L1 ERBB3 ERC1 ERF ERG ERGIC1 ERGIC2 ERLEC1 ERRFI1 ESAM ESM1 ETFB ETS1 ETS2 ETV3 EVA1B EXOC3L1 EXOC3L2 EXOSC4 EXOSC6 EZR F2RL3 FABP4 FABP5 FAM107A FAM107B FAM110D FAM133B FAM167B FAM241A FAM3C FAM43A FAM89A FAM89B FAM91A1 FBLIM1 FBLN5 FBN1 FBXL3 FBXO32 FCER1G FCGR1A FCGR2A FCGR3A FCN3 FDPS FGD5 FHL2 FIBP FILIP1 FILIP1L FIS1 FKBP1A FKBP8 FKBP9 FLNA FLNB FLOT1 FLOT2 FLT1 FMNL3 FNBP4 FOLH1 FOLR2 FOS FOSB FOSL1 FOXD1 FOXO3 FOXQ1 FRMD4B FRMD8 FSCN1 FSTL1 FTH1 FTL FURIN FXYD5 FXYD6 FYN FZD4 G0S2 G3BP1 G6PC3 GABARAPL2 GABRD GADD45A GADD45B GADD45G GADD45GIP1 GALE GALNT1 GALNT18 GALNT3 GALNT5 GAPDH GARRE1 GAS2L1 GAS6 GASK1B GBP2 GBP4 GCC2 GCNT3 GDI1 GFOD1 GFOD2 GHITM GIMAP4 GIMAP7 GIPC2 GJA1 GJA4 GJA5 GLIPR1 GLRX GLUD1 GLUL GMFG GNAI1 GNAI2 GNAI3 GNAS GNB2 GNG11 GNG5 GNPTAB GOLGA3 GOLGA4 GOLGB1 GOPC GPATCH2L GPRC5A GPX4 GRAMD1A GRB10 GRK2 GRN GSN GSTO1 GSTP1 GUK1 GULP1 GYPC H1-0 H1-10 H2AZ2 H3-3A HACD3 HADHA HADHB HAPSTR1 HBEGF HCFC1R1 HDAC1 HDAC2 HDGFL3 HEBP1 HEBP2 HECW2 HEG1 HELZ HERPUD1 HES1 HES4 HES5 HEXIM1 HEY1 HINT1 HLA-A HLA-DMB HLA-DPA1 HLA-DPB1 HLA-DQA1 HLA-DQB1 HLA-DRA HLA-DRB1 HMGA1 HMGB3 HMGN2 HNRNPA0 HNRNPA1 HNRNPC HNRNPD HNRNPF HNRNPU HNRNPUL1 HOMER3 HOOK3 HOXD10 HOXD8 HOXD9 HPCAL1 HPGD HSD17B10 HSP90AB1 HSP90B1 HSPA12B HSPA1A HSPA1B HSPA8 HSPB1 HSPG2 HSPH1 HTATSF1 HTRA1 HYAL2 IAH1 ICAM1 ICAM2 ID1 ID2 ID3 IDS IER2 IER3 IER5 IER5L IFI27 IFI27L1 IFI6 IFITM1 IFITM2 IFITM3 IFNGR1 IFT20 IGBP1 IGF2 IGFBP2 IGFBP3 IGFBP4 IGFBP5 IGFBP7 IK IKBIP IL11 IL1B IL33 IL3RA IL4R IL6ST IMMT IMP4 INHBB INPP1 INPP4B INSIG1 INSR IPO11 IPO9 IQGAP1 IRF1 IRF2BP2 ISG15 ISG20L2 ISOC2 ITCH ITGA2 ITGA5 ITGA6 ITGB1 ITGB1BP1 ITGB8 ITPKC ITPRID2 ITPRIP IVNS1ABP IWS1 JAG1 JAG2 JAM2 JCAD JUN JUNB JUND JUP KANK3 KBTBD2 KCNE3 KCNJ2 KCNN3 KCNQ1 KCNQ3 KCTD12 KDELR1 KDM3A KDM6B KDR KHDC4 KIFC3 KLF10 KLF2 KLF3 KLF4 KLF5 KLF6 KLF9 KLHDC10 KLHDC3 KLHL15 KLHL18 KLHL5 KMT2A KMT2C KPNB1 KRAS KRT10 KRT17 KRT18 KRT19 KRT7 KRT71 KRT8 KRT81 KRTCAP2 LAIR1 LAMA4 LAMA5 LAMB1 LAMB2 LAMB3 LAMC1 LAMC2 LAMTOR4 LAMTOR5 LAPTM4B LAPTM5 LAT LBH LCP2 LDB2 LDHB LDLR LEF1 LEPROT LGALS1 LGALS3 LGALS3BP LHFPL6 LHX6 LIMA1 LIMCH1 LIMS2 LIPH LITAF LLGL2 LMAN1 LMAN2 LMCD1 LMNA LMO2 LMO4 LMO7 LMTK3 LOX LOXL2 LRMDA LRP1 LRP6 LRRC32 LRRC75A LRRC8A LRRC8C LRRFIP1 LRRK1 LSM12 LSP1 LSR LTAP1 LTBP1 LTV1 LUM LUZP1 LXN LY6E LY6H LYN LYRM2 LYVE1 M6PR MACC1 MACF1 MAF MAF1 MAFB MAFF MAGED1 MAGI1 MAGOH MAL2 MALL MANF MANSC1 MAP1B MAP2K7 MAP3K11 MAP4 MAPK11 MAPK1IP1L MARCKS MARCKSL1 MAST4 MAT2A MCAM MCF2L MCL1 MCMBP MCTP1 MCUR1 MDH2 MDK MECOM MED10 MEF2C MEF2D MET METRNL METTL9 MFAP2 MFGE8 MGAT4A MGLL MGMT MGP MGST2 MGST3 MIDN MIF MIMS1 MIS18BP1 MKKS MLEC MLLT6 MLPH MLXIP MMP14 MMP2 MMP21 MMP23B MMRN1 MMRN2 MOB2 MOB4 MORF4L1 MORF4L2 MPC1 MPHOSPH8 MPZL1 MPZL2 MRPL14 MRPL17 MRPL18 MRPL20 MRPL27 MRPL3 MRPL33 MRPL41 MRPL42 MRPS18C MRPS33 MRPS7 MS4A6A MS4A7 MSL1 MSX1 MT-ATP6 MT-CO1 MT-CO2 MT-CO3 MT-CYB MT-ND2 MT-ND3 MT-ND4 MT-ND4L MT-ND5 MT-ND6 MT1E MT1X MT2A MTCH1 MTF2 MTIF3 MTUS1 MUC1 MUC13 MUC16 MXD1 MXRA8 MYC MYCT1 MYDGF MYH14 MYH9 MYL12B MYL6 MYL6B MYL9 MYLIP MYO1B MYO1C MZT2A NAA38 NACA NAMPT NAXE NBEAL1 NBL1 NCK1 NCOA3 NCOA7 NDFIP1 NDRG1 NDRG3 NDST1 NDUFA11 NDUFA12 NDUFB10 NDUFB2 NDUFB4 NDUFC2 NDUFS5 NDUFS7 NEBL NECAP2 NECTIN2 NEDD9 NET1 NETO2 NEU1 NFATC1 NFE2L1 NFE2L2 NFIA NFIB NFKB2 NFKBIA NFKBID NFKBIZ NHERF2 NHSL2 NIBAN1 NICOL1 NID1 NID2 NINJ1 NIPBL NIT2 NKAP NKTR NME4 NNMT NOL3 NOL7 NONO NOP10 NOSTRIN NOTCH1 NOTCH4 NOX4 NPC2 NPDC1 NPM1 NPTN NPTX2 NQO1 NR2F2 NR4A2 NR4A3 NRARP NREP NRGN NRN1 NRP2 NSA2 NT5C NT5C2 NT5E NTAN1 NUAK1 NUCB1 NUCKS1 NUCLEOLIN NUDC NUDT16 NUDT4 NUFIP2 NXT1 OAF OAZ1 OCIAD2 ODC1 OGA OLA1 OLFML2B OLR1 OST4 OSTC OTUD1 PABPC4 PAEP PALMD PAM PAPSS2 PARD6B PARP14 PAWR PBX2 PCBP1 PCDH1 PCDH11X PCDH12 PCDH17 PCGF3 PCMTD2 PCSK7 PCYOX1 PDCD6IP PDCL PDE4B PDGFB PDIA4 PDIA6 PDK4 PDLIM1 PDLIM2 PDLIM3 PDLIM4 PDLIM5 PDLIM7 PEA15 PEAK1 PEBP1 PECAM1 PERP PET100 PEX39 PFDN2 PFDN4 PFKP PGD PGF PGK1 PGM2L1 PGM3 PHACTR1 PHAX PHB2 PHC2 PHF10 PHF20L1 PHF3 PHGR1 PHKG1 PHLDA1 PHLDA2 PHLDB1 PHLDB2 PHYKPL PIEZO1 PIGT PIK3C2A PIK3C2B PIK3R3 PIM3 PINK1 PITPNC1 PKIG PKM PLAAT4 PLAU PLAUR PLBD1 PLCB1 PLEK2 PLEKHA1 PLEKHA3 PLEKHG1 PLEKHO1 PLIN2 PLK2 PLK3 PLLP PLOD2 PLPP1 PLPP3 PLSCR1 PLVAP PLXNA2 PLXND1 PMAIP1 PMP22 PNISR PNN PNP PODXL PODXL2 POLD2 POLE4 POLR2F POLR2G POLR2J POLR2J3 POLR2L POMP PON2 POU2F1 PPA1 PPA2 PPDPF PPIA PPM1D PPM1F PPP1CB PPP1CC PPP1R10 PPP1R12A PPP1R15B PPP1R7 PPP2R2A PPP2R5A PPP2R5C PPP3CC PPP6C PRAG1 PRCP PRDX1 PRDX2 PRDX3 PRDX6 PRELID3B PREX1 PREX2 PRKCH PRKD2 PRMT1 PRMT2IP PRNP PROCR PROX1 PRPF18 PRRC2B PRRC2C PRSS22 PRSS23 PRSS8 PRXL2A PSENEN PSMA1 PSMA3 PSMA7 PSMB1 PSMB2 PSMB5 PSMB6 PSMB7 PSMB8 PSMB9 PSMC1 PSMC6 PSMD1 PSMD10 PSMD2 PSMD8 PSME1 PSME2 PSMG1 PTEN PTGES3 PTGS2 PTMS PTP4A2 PTP4A3 PTPN14 PTPRB PTPRG PTPRM PTTG1IP PURA PURB PXDC1 PXDN RAB11A RAB11FIP1 RAB13 RAB2A RAB31 RAB32 RAB5A RAB5C RABGAP1 RABGGTB RACK1 RAD21 RAD23A RAI14 RALB RALBP1 RALGAPA1 RALY RAMP1 RAMP2 RAMP3 RAN RAP2A RAPGEF1 RAPGEF3 RAPGEF4 RAPGEF5 RASA2 RASAL2 RASD1 RASGRP3 RASIP1 RASSF2 RASSF3 RASSF4 RB1 RB1CC1 RBBP6 RBFOX2 RBM17 RBM22 RBM28 RBM33 RBM39 RBMS2 RBP7 RBPJ RCAN1 RCN1 RDX REL RELL1 RFK RFLNB RGCC RGL2 RGS3 RGS5 RHAG RHOA RHOB RHOBTB3 RHOC RILPL2 RIPOR1 RLIM RNASE1 RNASE11 RNASE12 RNASET2 RND3 RNF115 RNF145 RNF146 RNF149 RNF168 RNF181 RNF7 RNH1 RNMT ROBO1 ROBO4 ROMO1 RORA RPGR RPL10 RPL10A RPL11 RPL13 RPL13A RPL14 RPL15 RPL17 RPL18 RPL18A RPL21 RPL22 RPL22L1 RPL23 RPL24 RPL27 RPL28 RPL29 RPL31 RPL32 RPL36A RPL36AL RPL37 RPL37A RPL39 RPL4 RPL5 RPL6 RPL7 RPL9 RPLP0 RPLP1 RPLP2 RPN1 RPN2 RPS10 RPS12 RPS13 RPS14 RPS15 RPS15A RPS16 RPS17 RPS18 RPS19 RPS19BP1 RPS2 RPS21 RPS23 RPS26 RPS27 RPS27A RPS27L RPS28 RPS3A RPS4X RPS5 RPS6 RPS6KA2 RPS7 RPS8 RPS9 RPSA RRAD RRAS RRBP1 RSBN1L RSRP1 RSU1 RTCB RTF2 RTN4 RTRAF RUNX1 RWDD1 S100A10 S100A11 S100A16 S100A4 S100A6 S100P S1PR1 SAP30 SASH1 SAT1 SCCPDH SDC4 SDCBP2 SDHB SDHC SEC11A SEC14L1 SEC22B SEC22C SEC23A SEC61B SEC62 SELENOK SELENOM SELENON SELENOP SELENOW SEM1 SEMA3F SEMA3G SEMA4A SERF2 SERPINA1 SERPINB3 SERPINB4 SERPINB6 SERPINB9 SERPINE1 SESTD1 SETD5 SF3B1 SFN SFT2D1 SGCB SGK1 SH2B3 SH2D3C SH3BGRL3 SH3BP2 SH3BP5 SH3GL1 SH3YL1 SHANK3 SHC1 SHC2 SHE SHMT2 SHROOM4 SIN3B SINHCAF SIPA1L2 SIRT1 SKIL SKP1 SLA SLC12A2 SLC16A3 SLC1A4 SLC20A1 SLC25A25 SLC25A3 SLC25A33 SLC25A36 SLC25A37 SLC25A44 SLC25A5 SLC25A6 SLC26A2 SLC30A5 SLC35G2 SLC39A7 SLC3A2 SLC40A1 SLC45A4 SLC5A3 SLC7A11 SLCO2A1 SLK SLPI SMAD1 SMAD2 SMAP2 SMARCA5 SMCO4 SMIM15 SMIM22 SMOX SMTN SNAI1 SNCG SND1 SNRK SNRPB2 SNRPC SNRPD2 SNRPN SNU13 SNX2 SNX3 SNX31 SOCS3 SOD1 SOD2 SOX11 SOX17 SOX18 SOX4 SOX7 SP110 SPAG7 SPAG9 SPARC SPARCL1 SPATS2 SPATS2L SPCS3 SPEN SPG7 SPINK1 SPINK5 SPINT1 SPINT2 SPP1 SPRY1 SPRY4 SPTAN1 SPTBN1 SQSTM1 SREK1 SREK1IP1 SRGN SRP14 SRPX SRSF10 SRSF11 SSR4 ST14 ST6GAL1 STAB1 STAT1 STAU1 STC1 STC2 STK17B STOM STUB1 STX2 SUCLG1 SUGT1 SULF2 SUMF1 SUMF2 SUPT5H SURF1 SVIP SWAP70 SYAP1 SYNE2 SYNJ2 SYNJ2BP SYNPO SYNPO2 SYNRG SYPL1 SZRD1 TACC1 TACC2 TACSTD2 TAF8 TAGLN2 TALDO1 TAMALIN TANK TAOK2 TAP1 TAX1BP1 TAX1BP3 TBC1D1 TBC1D4 TBC1D9 TBCA TBCD TC2N TCEA1 TCEAL8 TCF4 TCF7L1 TCN2 TCP1 TCP11 TCTN3 TEAD4 TECPR2 TEK TENT5A TES TFF1 TFF2 TFF3 TFG TFPI TFPI2 TGFB1 TGFBI TGFBR2 TGFBR3 TGIF1 TGM2 THSD7A TIE1 TIMM13 TIMP1 TIMP3 TIPARP TIPE1 TKT TLE5 TLK1 TLN1 TM4SF1 TM4SF18 TM9SF2 TM9SF3 TMA7 TMBIM6 TMC5 TMED10 TMEM106B TMEM109 TMEM132A TMEM14C TMEM167A TMEM176A TMEM204 TMEM219 TMEM230 TMEM233 TMEM255B TMEM256 TMOD2 TMPRSS4 TMSB10 TNFAIP2 TNFAIP3 TNFRSF12A TNFRSF14 TNFRSF1A TNFRSF4 TNFSF10 TNRC18 TNS2 TNXB TOP1 TOR1AIP2 TOX4 TP53I11 TPI1 TPM1 TPM2 TPM3 TPM4 TPP1 TRA2A TRA2B TRAF4 TRIB1 TRIM27 TRIOBP TRIR TSC22D1 TSC22D3 TSPAN1 TSPAN14 TSPAN18 TSPAN8 TSPO TSPYL2 TTC28 TUBA1A TUBA1C TUBB6 TUT1 TUT4 TXN TXNDC17 TXNIP TYMP TYROBP UACA UBE2B UBE2E3 UBE2H UBE2J1 UBE2L3 UBE2Q1 UBL5 UBR1 UBR2 UBXN1 UBXN4 UCHL3 UCK2 UFD1 UHMK1 UNC5B UPF2 UPF3B UPP1 UQCR11 UQCRB UQCRC2 UQCRFS1 UQCRQ UROD USE1 USP11 USP3 USP53 UTRN UXS1 VAMP5 VAMP8 VAPA VASH1 VCAN VCL VCP VEGFA VEGFC VGLL4 VIM VMP1 VPS26A VPS37B VSIG4 VWA1 VWF WASF2 WDFY1 WDR1 WDR33 WDR83OS WFDC2 WHR1 WIZ WNK1 WSB1 WSB2 WTAP WWC2 WWTR1 XAF1 XRCC5 XRCC6 YAF2 YBX1 YBX3 YES1 YIPF4 YPEL2 YPEL5 YWHAB YWHAH YWHAQ ZBTB1 ZBTB11 ZBTB16 ZBTB20 ZBTB38 ZBTB7A ZC3H12A ZC3H15 ZC3HAV1 ZEB1 ZFAND2A ZFAND5 ZFC3H1 ZFHX3 ZFP36 ZFP36L1 ZMIZ1 ZMYM5 ZMYND8 ZNF117 ZNF207 ZNF281 ZNF292 ZNF3 ZNF33A ZNF366 ZNF503 ZNF521 ZNF593 ZNF787 ZNF83 ZNRF1
Column: 12943_2022_1596_MOESM25_ESM.csv--Table_S17_DEGs_of_endothelial_cell_clusters_with_the_resolution_of_0_1
Caption: marker gene PECAM1, we obtained in six clusters after machine learning (Fig. 8A-C, Table S**17**)  Additional file 25: Table S17. DEGs of endothelial cell clusters with the resolution of 0.1

Paper: PMC9214989 (part 1 of 3)
